Gene lists read by software from the paper's tables and supplementary files (Rummagene). Names were converted to human gene symbols, whatever the organism studied; row order is not kept.

Genes (5): ERBB3 FGF10 MYH6 SSB TNNT2
Column: DataSheet1.docx-2-Genes_dysregulated_by_5-azacyditine
Caption: Click here for additional data file

Paper: PMC9035530
